Paper: PMC3270522
Source: Rummagene, which extracts columns of genes from supplementary tables. Genes are given as human symbols even where the study used another organism, and not in the table's order.

Column: IJBC2012-160265.nxml--Unnamed_5
Caption: highest in the culture supernatants from MDA-MB-231 cells. Of the 32 murine cytokines tested (**Table 1**)  Summary of 32-plex mouse cytokine arrayG-CSFIL-6KCMCP-1MIGVEGF
Genes (5): CXCL9 CALCA VEGFA IL6 CCL2
